Source: Rummagene, which extracts columns of genes from supplementary tables. Genes are given as human symbols even where the study used another organism, and not in the table's order.

Genes (200): EIF4G1, PRPF8, REV3L, PLCB4, RYR1, SMC1A, MADD, SIN3A, ATXN2, COL4A5, DCC, PIK3CA, TRIO, MPHOSPH10, NF1, UBE4B, MDN1, NEB, GRIN2A, MYH6, GRIA3, AFF2, NOTCH1, SF3B1, BRCA2, FBXW7, PRPF19, MYH7, FGFR2, PAPOLA, BCR, ERCC6, MYO15A, PRKDC, EPAS1, WDR46, PLCB1, SMARCA4, RB1, PMS1, RYR2, RNF213, SUPT5H, PABPC1, MYO7A, GLI3, PTCH1, CAD, MYH9, RPL15, EIF4A2, DDX31, STAG2, RPTOR, BDP1, MAP1A, TTN, RELN, ITPR1, NUP98, TP53, MYT1, TBX3, RPS5, F5, FLNC, INPPL1, NXF1, EPB41L3, IGSF1, SUPT16H, MAP2K4, RBBP6, PABPC4, BYSL, IQGAP3, ERBB2, CFH, CADPS, RPL13A, ARID1A, AKT2, PSMD1, AFF3, ARFGEF1, SRCAP, CNOT1, UBE3A, RGS7, SF3B4, JAG1, SNRNP200, SMG1, TLN2, FBLN2, HCFC1, RANBP2, MSH3, SMARCA2, CTNNA2, DNAJC13, TRIT1, MAP2, TP53BP1, MCC, NUP107, MYT1L, CACNA1A, CNTRL, ATP2B1, RPGR, ZFP36L1, PABPC3, DHX15, POLR3A, CHD3, TAF1, DHX37, CPSF1, TLE1, PTEN, CNOT3, TAF1L, TAF5, GRIK2, CFTR, SPTA1, SUPT6H, RHOA, TRRAP, RUNX1, STAG1, MTOR, CRNKL1, POLA1, SPTBN1, CREBBP, XPO1, PKD1, NOP2, NOC3L, FTSJ3, SYNE1, NOL6, MTM1, MSH2, HSP90AB1, FBN1, APC, TPR, MSH6, MYH10, ABCA3, ERBB4, FANCD2, PRPF6, ABCC8, NR1H2, TLR4, MYO9A, APOB, KIF1B, DSCAM, ERBB3, PIK3R1, MLH1, GRB10, VCAN, AP1G2, NOTCH2, ROBO1, TNXB, POLR2B, DKC1, NUP153, ROBO2, ATM, SMAD4, POLR1A, KDM3B, KCNT2, BRCA1, MUC2, CBFB, XRN1, DMD, PRRC2C, LARP1, EIF3A, CAPN2, H3C2, NUP160, UTP20, CHEK2, GLI2, HSPG2, NUP93, MLH3, CBLB, NKTR
Column: 12859_2022_4788_MOESM4_ESM.xls-BRCA-Subdyquency_H

Genes (200): USP28, M6PR, PIKFYVE, OAS3, PIK3CA, TEK, EPHA2, TXN, FYN, IGF1R, PTK7, LIMK1, POTEJ, HSD17B6, EGR1, RPUSD1, UBB, MOS, DVL2, SPNS1, JUN, BAIAP2L1, ARF1, RHOA, RAC3, PBK, DNM2, UBD, NOTCH1, PDK4, ERBB2, HSPA2, PRDM10, EPHA3, FKBP4, EPHB3, PDGFRB, TRAPPC6A, ERN1, RAC1, OAS1, LYN, ERBB4, EPHA7, MAPK3, JAK2, YBX2, CAD, TMX3, PDIA4, CYP26B1, FLT4, EGFR, BCL2, FGFR1, RALA, HSPA4, PRSS21, RPS6KB1, NSF, TGFB1, EPHB1, NOS3, DNAJC10, RHO, TYRO3, HSPA9, ITK, CD8A, CDC42, BAG3, TESK2, OAS2, UBL4B, WWOX, EPHA5, SEMA3F, RIPK4, F2, TSPO, CDH1, CTNNB1, ACLY, EPHA10, MAPK14, HS3ST1, GFM1, EPHA6, TJP1, PIM1, SEC61A1, DNM1, GAPDH, PKDCC, EPHA1, YES1, PCNA, SKAP2, ACTB, TYK2, ENO1, OSBPL7, EPHA4, ABL2, GSK3B, HSPB6, POTEE, PDIA3, ERP44, RET, GNAS, CX3CL1, ACACB, DNM1L, RHOQ, FGFRL1, PTEN, ZFAND4, VCP, UBC, IRAK3, JAK3, NIM1K, TRIB1, ZAP70, RIPK1, SLC7A2, DSTYK, FGFR2, PDIA6, INSRR, IRAK2, RAB11A, HSPA8, ESR2, SLC2A4, NFKB1, RPAP3, HSP90AA1, DNAH8, PASK, LCK, MET, PPP3CA, EFL1, ERN2, AKT1, PPP2CA, HOXA11, EPHB4, CREM, CACNG3, GRB2, INS, RIPK3, FUCA2, UBL4A, HSPA5, GART, GOLPH3, ELAVL1, TP53, CFTR, FLT1, MAPK12, GAK, TIE1, ALB, INSR, AR, P4HB, OASL, ISG15, PIK3CG, NDUFAB1, POTEI, MTOR, ARF5, ESR1, KDR, STK11, TSR3, USH1C, PRKAA2, RAP2A, PPARA, IFRD1, HSPA1A, HRAS, FGF2, LRRC23, ESRRA, PDILT, EPHB2, EPHA8, CYP51A1, MAPK1, KIT, CREB1, FOS
Column: 12859_2022_4788_MOESM4_ESM.xls-BRCA-MinNetRank_S

Genes (195): RPL10A, H4C4, STIP1, RPL5, TGFBR1, RBM28, RPL23, RPS3A, SNRNP70, COQ7, DHX15, RPL3L, RPL36, PCNA, H4C3, H2BC11, PSMB1, RPS2, POLR2A, RPL27A, PSMD12, GAPDH, RPL35A, SSRP1, FBL, RPL10, IMPDH1, SNRPD1, RPL27, RPS5, RPL26L1, PSMB3, PABPC1, RPL13, RPS11, PSMC6, RPS24, H2BC15, PSMB4, RPL34, EEF2, FOXO3, RPS12, PRPF6, PSMD6, RPL10L, RPS13, RPL30, IGF1R, RPL29, DNAJA2, PSMA6, NOP2, RPL12, RPL18A, EEF1A1, RPL18, H4C2, RPS17, H2BC26, MSH6, PUM3, UBA52, NOP58, PSMD7, RPL17, NOP56, DDX18, H4C1, PABPC3, TRIT1, LSM2, HSP90AA1, PABPC4, RPL13A, BRCA1, H4C6, RPS15, RPL6, PES1, RPL14, RPS3, RPS19, RPS7, RPL3, RPS16, H2BC12, H2BC17, RPL31, RPS29, RPLP2, EEF1B2, RPL4, MSH2, MSH3, RPL23A, RPS25, RPLP0, H4C11, CDC20, RPL7A, XPA, HSPA5, EIF4A2, PSMC5, H2BC3, PMS2, SNRPD2, H2BC9, RPL9, RPS28, RPS15A, RPS4X, RAD21, RPL11, RPL38, H2BC21, H4C13, PLK1, KRR1, RPS14, PIK3CA, RPS20, ASF1A, HSPA2, MCM2, PPAN, RPS27A, H4C9, CDC45, RPL15, HSPA1A, RPL26, RPL35, HSP90AB1, RPL37, RPSA, RPA1, RPL37A, PSMC1, RPL7, PSMA1, PSMD8, FEN1, DNAJB1, POLR2C, ALYREF, H4C14, MRTO4, PSMD2, MPHOSPH10, RPLP1, RPS10, BYSL, SNRNP200, PPID, H2BC13, NAT10, EIF4G1, NR1H2, RPL24, SNRPD3, RPS9, PSMA4, H2BC14, RPL21, RPS21, RPF2, EIF4E, H4C12, H2BC12L, EIF5, EIF4A1, RPL8, RPL32, RPS18, DKC1, RPS4Y1, H2BC5, H4C16, RPS8, RPS26, RPS6, RPS23, PMS1, RPL19, HSPA8, RACK1, NOC2L, H4C5, BRIX1, H4C8, POLR2F, MLH1, HSPA1B
Column: 12859_2022_4788_MOESM4_ESM.xls-BRCA-MinNetRank_H

Genes (200): ERBB3, TGS1, TEX15, MED23, GPS2, ASXL2, USP9X, FLNB, MAP3K1, SUPT5H, NOTCH2, SHROOM2, NRK, CASP8, DMXL2, ARHGAP29, GATA3, UTRN, MAP1A, FLNC, MUC5B, SCN2A, HCFC1, AFF2, DNAH12, POLQ, DYNC1H1, RUNX1, CHD4, SCN7A, CACNA1E, DMD, FLG, RB1, PLCE1, DYSF, PTEN, RLF, HECW1, NCOA6, PKHD1, VCAN, FHOD3, EYS, ADGRV1, ATM, F5, STAB1, PREX2, SPTA1, MGA, PKD1L1, TP53, TRPM5, PIK3R1, CACNA1F, ZFP36L1, UBR5, OTOF, DNAH8, CDH1, SDK2, GRIN2A, PTPRD, DNAH17, SI, PIWIL1, RYR3, PLXNA1, APOB, MAP2, ACTL6B, MYH7, HRNR, HYDIN, FBN3, PKHD1L1, DST, TG, BLTP1, PCDH19, RELN, WDR44, ABCA13, THSD7B, DNAH7, TEP1, SVEP1, PEG3, NWD1, SETD2, SHANK2, FOXA1, FER1L6, MUC6, USP34, DOCK11, DMXL1, LCT, LRP1, ADCY5, ABCB11, FBXW7, PRKDC, TNRC6B, TMEM132D, HMCN1, SPEN, TBX3, MYCBP2, RYR1, UGGT2, COL22A1, PLEKHH1, WDR72, RNF213, MYH8, H3C2, SCN10A, NIPBL, TBL1XR1, COL14A1, SYNE2, ATXN2, NEB, STAG2, CDKN1B, TNRC18, VPS13C, MED12, IGSF1, EML5, NCOR1, TPR, APC, ZFHX4, GON4L, ATP10B, GRIA3, MYO5B, NAV3, MYH9, ERBB2, MADD, ARID4B, MEGF8, BRCA1, DEPDC5, NF1, AFDN, GTF3C1, TAF1L, SMG1, ABCA8, CBFB, BRWD1, MXRA5, RGS7, FRMPD4, ALDH1L1, MYO16, LRP2, KDM6A, MDN1, COL6A5, KIF20B, KCNT2, CTCF, TLN1, CDK12, MYB, ANKRD12, ESPL1, SCN11A, CENPE, SF3B1, DYNC2H1, UBR4, CFAP47, ASH1L, LAMB4, KIF4A, ARID1A, F8, CACNA1A, SRCAP, PIK3CA, DLG1, YLPM1, FAT3, CHD6, USH2A, UBC, TCF20, MAST1, LPA, MAP2K4, PCNX2, HUWE1, CACNA1B
Column: 12859_2022_4788_MOESM4_ESM.xls-BRCA-MutsigCV

Genes (198): NOA1, PPM1E, FANCD2, CHRNA2, B4GALNT3, GARNL3, COIL, ARHGAP29, SLC16A2, TTI2, CFC1, MSTN, NCOR1, KMT2C, TNFRSF10A, SYP, ADGRV1, AKR1B1, RB1, ARID1A, RGS4, RNF2, SMAD4, LRIG3, CIZ1, SPANXN5, KMT2D, ASAP2, TNK2, DSTYK, SOX9, PRKCD, MARK3, NXPE3, ITPR3, DDX55, CARNS1, DEAF1, ALDH1L2, ZNF675, UQCR10, TLE1, CAPN13, MYEF2, SLC4A9, ABCA1, ARHGEF17, ATXN7L1, FOXA1, TMEM202, ANKH, MAN1B1, MAST1, PAPOLG, RBM11, BEND7, CASZ1, CREBBP, CBFB, PRICKLE1, KMT2A, ORM2, PTCHD3, IFNA7, JAK1, MPZL1, CCDC9B, CCDC42, PRDM10, DBT, SHISA4, SEC23B, ECT2, RASA2, CCAR1, ZMYM3, NF1, CCDC57, GABRR2, CLU, IRAG1, PPM1M, MSX1, ASB13, MUC12, SLIT3, GPC3, FPR3, TBX19, MCRS1, PCDH1, SPZ1, ZNF367, ATXN2, ATM, SMG1, IWS1, SH3GL3, MAP3K4, TWIST1, NUFIP2, SAMD3, YBX3, JUN, CDH1, RARG, CDC42BPG, AMIGO2, CASP8, DERA, TRIM36, OSBPL11, DACH1, RUNX2, MTA2, ERBB2, TRAF3, OR51F2, PANK2, TBX3, PIK3R1, RASGRF1, GPS2, UNK, MAP2K4, SLC22A25, TXNDC16, ZFHX3, FDFT1, SULT1C3, ALDH1B1, NAPSA, RTF1, ZC3H4, GPX6, OBP2B, CDKN1B, GAREM2, OR4D9, ERLIN2, MYBL1, CAPRIN1, COL28A1, NOL4L, GLG1, TXNDC5, IQCN, KCNC2, ZXDB, ASPHD1, TOX4, NEB, HIGD2A, ABCA7, IL9R, TMEM139, KDM6A, BRD4, MAP3K1, TP53, EIF4G2, BTG4, PTEN, BRCA2, LIFR, HIBCH, PIRT, PTGES2, USP5, GATA3, ZFPM1, APEH, BRCA1, MTUS1, PPP2R5A, ZCCHC13, HM13, PFAS, DENND5A, COMMD8, SLC6A18, CEP170B, OSBP, MAP3K6, FBXL20, ENOX2, BMP2, NGFR, ARHGAP10, OR8B4, ATF7IP, SPEN, MRTFA, KIF1A, RUNX1, H3C2, POMT1, SF3B1
Column: 12859_2022_4788_MOESM4_ESM.xls-BRCA-OncodriveFML

Genes (200): SUSD6, SRSF1, RBM47, PLK1, ASXL2, ANKRD17, NEB, CARM1, CCNB1, CTCF, SYNE2, RB1, KIF20B, PRPF40A, RUVBL1, CHD2, EWSR1, MACF1, LCK, DDX3X, TUBB, MARF1, SLC35F2, NEDD8, PABPC1, FAM13B, IQCB1, ZAP70, FAT4, NR3C1, PPP1CA, CENPL, DHX9, PTMA, WDR46, GOLM2, PTPRC, MYO5C, HDAC2, SUMO2, KIF4B, SP1, CGAS, TROAP, CAND1, MYC, AKAP11, PDCD6IP, CD2, SKA1, AHNAK, ARID1A, RRP1, NUP93, BLTP1, ZFR, CENPE, HYDIN, SNRNP70, TASOR, DEPDC1, KIF11, SLC25A32, ALYREF, PWP2, BAZ2B, MTPAP, C1orf198, HNRNPC, PPP1CC, ATAD2B, SEC24B, SETX, FHIP2A, TUT4, CCDC14, DCUN1D1, LARP4B, CIT, NCKAP1, SKIC3, YWHAG, MTMR9, RYK, TTC7B, RANBP2, SIRT7, FOXA1, CUL4B, ELAVL1, PRKDC, COPS6, KHSRP, HECTD1, CSNK2B, CDCA8, JAK3, SLC30A5, MBD5, CHEK2, ATP2C1, VAV1, CIRBP, SPEN, TUT7, NUCLEOLIN, H2AX, TMOD4, CREB1, CUL3, ACTB, SUMO1, COL1A2, FAM114A2, DAZAP1, RAB3GAP2, COL1A1, RAVER1, PATL1, SPINDOC, RNPS1, IKBKG, SEH1L, NCOR1, KIAA2013, CUL5, PJA2, DHX37, EP300, FAM120A, SRPK1, GIGYF2, ACACB, PCLAF, GTSE1, GATA3, CPLANE1, ELOVL5, UBR4, PM20D2, IQGAP3, GPD1L, YWHAZ, KIF23, SF3A2, ANO6, TBC1D20, XIRP1, AMD1, RBM17, STAG2, SF3B1, LMNB1, PHF3, SON, SRRM2, BIRC6, TNRC18, PTDSS1, PDCL3, YLPM1, APC, INPP4B, USP34, MEX3C, VEZF1, TTN, CUL2, TRAF2, ZKSCAN1, SINHCAF, DNAJC13, PLCXD1, ZEB2, MARCKSL1, VIRMA, AR, BTF3L4, TFAP4, RALGAPB, KIFC1, RUVBL2, ZMYM4, TUBA1C, ASPM, KLHL27, N4BP2, ESPL1, SCAF4, KIF4A, YWHAQ, MRPL15, ATM, HAUS6, RBM14, SRCAP, CEBPB, HDAC7, SFPQ, COPS5
Column: 12859_2022_4788_MOESM4_ESM.xls-BRCA-Gravity

Genes (200): AR, PDGFRB, RPS6KA2, GAK, ESR1, HDAC4, CHD7, HELZ2, FLT1, PRDM10, OAS2, DMD, PIK3C2A, ITGA2, CCNB3, KMT2D, KAT6A, ABL2, SIN3A, FURIN, AKT3, ATRX, CREBBP, GUCY2F, POLR2B, PPEF1, TOP2B, ADCY2, MYO5A, MYH7, HACE1, EPHA5, EPRS1, ANK2, XPO1, CDH1, CFTR, EEF2, NOS2, NOTCH1, HSPG2, ERBB4, HIVEP1, PIK3CA, CHD4, FLT3, EHMT1, GLI3, MYO18B, LRRK1, ACTRT1, EPHA1, KAT2B, SPEG, MTOR, TAF1L, HSP90AB1, MYH10, MYO5C, TNS1, CDC42BPB, RPS6KA6, MAP3K1, EGFR, BMX, CHD8, ATP2A3, HTT, RB1, TP53, PRKCE, RYR1, NCOR1, KRAS, SYNE1, PDGFRA, NSD1, PRKDC, TAF1, TLR4, CTNNB1, LATS2, KDM6B, PHLPP1, GART, TOP2A, DCLK1, ABCB1, TRRAP, INSRR, TMTC1, TTN, UBC, AKT1, EP300, APOB, ANK3, OBSCN, EPHB3, JAK1, RANBP2, FBXW7, ATR, LRRK2, TEK, TIE1, NOS3, NOTCH3, SMARCA1, PNPLA7, DNAH8, FN1, EPHA4, ARID2, RYR2, HERC2, DICER1, ANK1, MYH1, XRN1, MACF1, IGF1R, PIKFYVE, HUWE1, CPS1, MYH9, ZDHHC17, KMT2C, ARID1A, POLQ, INSR, MAP3K19, ERBB2, HSPA4, NFKB1, CCND1, EPHA3, RGPD3, TTC28, CAD, ARID4B, PTCH1, EPHB2, RPS6KA3, PNPLA6, MET, NOTCH2, ASH1L, NF1, HDAC9, CHD3, PLEC, ERN2, EPHB1, BRCA2, CTCF, ACLY, CACNA1A, ALB, KIT, KMT2A, JAK3, VWF, ADCY10, SMG1, ATM, BRCA1, SETD2, OAS3, SPAG1, ZNF292, FGFR2, FYN, JAK2, SMARCA2, PTEN, POTEE, EPHA2, ZFAND4, EZH2, SHANK2, MYH11, KDR, SRCAP, RET, ADCY8, PCSK5, MGAM, HDAC6, EHMT2, TRIO, DYRK1A, KDM6A, ATP2A1, ERBB3, ACACB, FLT4, NOS1, HERC1, PIK3CG
Column: 12859_2022_4788_MOESM4_ESM.xls-UCEC-DriverRWH_S

Genes (199): ACACB, RANBP2, AHCTF1, UTP14A, KRAS, BTAF1, XRN1, MTOR, PPM1K, COL6A3, DOCK2, DMD, NRAS, GLI3, DROSHA, POLR2A, LRP2, DICER1, PALS1, SMC2, TTN, PPM1L, RIMS1, CAMK1D, EP300, DDX3X, ROBO1, RFC1, MYH1, NAT10, DPYD, NSUN6, VCAN, CTPS1, NAA15, SMARCA2, PTCH2, KALRN, PPM1F, SMARCA1, SNRNP200, DHX9, IGF1R, POLA1, POLE, SP1, MLH1, ATR, RIMS2, PLK1, IARS1, CAD, MACF1, ATAD2, HSP90AB1, ROS1, GMPS, ANK2, MPP7, RPL5, RPE, PIK3CA, CLUH, FYN, JAK1, RB1, ARAF, FN1, NOTCH2, COPB1, TOP2A, MPP4, PXDN, TP53, TAF1, INSR, SMC1A, PIK3R1, HSPG2, HIPK1, DLG2, HSPA8, MDN1, DLG1, MYH2, POLR1B, TAF9B, LAMA5, HUWE1, TGFBR1, PAK3, EGFR, LRP1, ITGB2, DLG4, DYNC1H1, ITPR2, PWP1, ROCK1, ACVR2A, PPM1A, NSUN2, MTREX, NUP205, SMC4, TRIO, POLR3B, SMARCC1, TRRAP, MAPK7, MPP1, ERBB3, ATP6V1B2, PRKCB, EEF2, DIAPH1, CENPF, CASK, DCC, SVEP1, GLI2, ARID1A, HDLBP, SMC3, XRCC5, MYH7, SUPT16H, PRPF8, COL1A2, EIF4G3, ERBB2, HIPK3, DDX18, PTCH1, SF3B1, PABPC1, ZFHX3, DHX15, MPP3, MAGI1, ERBB4, MYH3, PPM1G, SUPT5H, ITPR1, CTNNB1, PPM1E, RYR2, CACNA1A, CACNA1B, PRKCE, PTEN, NOP2, FLNA, DKC1, MKI67, CREBBP, NOP56, UNC5D, DLG3, WDHD1, GTPBP4, CLTC, ILKAP, KIT, APOB, NEMF, MCM2, TARS1, HSPA5, SMARCC2, F5, EPRS1, POLR2B, TUBA3C, CSE1L, EIF4G1, SMARCA4, TTK, MYH6, SMC6, HSP90AA1, PABPC3, MSH2, KMT2D, ACACA, INSRR, CACNA1E, TUBA4A, PPP2R1A, MAGI2, UTP20, FGFR2, MAGI3, SMC1B, NOTCH1, XPO1, CIT, SIN3A
Column: 12859_2022_4788_MOESM4_ESM.xls-UCEC-DriverRWH_H

Genes (199): BMX, GLI3, KIF15, PEG3, ALB, ELAVL1, RADX, EPHB2, RANBP2, RAB11A, C7, NOS2, CACNA2D1, IGF1R, EPHA5, DNAH8, EPHA2, TNS1, ABCA8, COL6A6, PIKFYVE, LCT, ZNF835, MYH11, KCNB1, NFKB1, MGAM, KIF4A, LRP2, ZNF208, BNC2, CPS1, NSD1, IFRD1, ATP8B4, TIE1, LRRK2, DPP6, EPRS1, DCAF12L2, HMMR, CMYA5, CYP26B1, BRCA1, PRKDC, EPHA4, EPHA3, JAK3, CTNNB1, NEK2, FASN, JAK1, EPHB1, NCAPG, TNXB, EPHA8, PTEN, USH1C, ZFPM2, ABCB4, EGFR, CAD, E2F7, C6, NEDD4, KCTD8, ABCA1, LTBP4, MYLK, ERN1, MYO6, TEK, PRDM10, LEPR, MASP1, DNAJC6, NOS3, USP28, DEPDC1, KDR, ESR1, INSRR, INSR, NPR2, NRXN1, FLT4, GAK, NOTCH1, FLNA, KRT33A, SPATA20, ZC3H12B, PDGFRB, TRPM2, JAK2, EEF2, GRIN2A, TMEM132A, DPYD, NBEA, ERBB3, PCDHGA2, DGKB, EPHA7, KLHL4, FLNC, TEX15, KIF14, KIAA1210, EPHA6, RET, POLQ, FYN, LIFR, MTOR, MET, FLT1, ABCB1, ABCC9, CDC42BPB, BCHE, POTEE, SLC7A2, TSHZ3, MAMDC2, FGFR2, RHBDD2, OAS3, KIF17, ERN2, CYP51A1, EPHB3, TUBB3, RAD54L, PTPN13, IRS1, PDK4, DLGAP5, ERCC6L, CTCF, CACNA1H, TMEM132C, ATM, RPS6KA3, EFTUD2, ITGA8, TTK, DMD, CDH1, ERBB4, ERBB2, WDR54, ROR1, FOXM1, CACNA1C, TLR4, PPFIA2, HJURP, ABL2, ACACB, STAB2, MYOM1, AOX1, CENPF, PLCL1, PIK3CG, MYOCD, AR, CFTR, SYK, TOP2A, DICER1, SLITRK3, NAALAD2, SYNE1, NEFM, NCAM1, EP300, PDGFRA, CACNA1G, TJP1, SPAG5, OAS2, KRAS, MYO3A, OSBPL7, RPS6KA6, MKI67, TP53, KIT, DVL2, ASPM, TRPC1, PIK3CA, ARHGAP20, COL4A6, EPHA1, GPRASP1, SYNPO2
Column: 12859_2022_4788_MOESM4_ESM.xls-UCEC-Dawnrank_S

Genes (200): TMPRSS4, POLR2A, CNTN4, PIK3CA, CACNB2, TUBA4A, ATP6V1B2, E2F7, EEF2, SMARCA4, EIF3E, PSD, PYGM, JPH4, MAMDC2, TSHZ3, TNXB, RPL10L, RPS2, GRID1, DIAPH3, CENPF, MPHOSPH10, FOXM1, MAOB, TRPC1, CHTF18, FGFR2, PSMA7, ZNF208, PTGER3, C6, BRCA1, GLI3, COL1A2, KIF15, CACNA1H, DPP6, NRXN1, MYBL2, PPAN, CHEK1, RPS24, LRRK2, DDX18, HSPA1L, ESPL1, ABCA8, RPS3, RPL4, LRCH2, PDZRN4, MCM3, ABI3BP, PSMC6, HMMR, SYNE1, POLA1, POLE, PTEN, SLITRK3, ABCC9, MCM2, NCAPG, CTNNB1, BCHE, GLI2, KIF23, DEPDC1, CMYA5, FLNC, GRIN2A, CENPE, DGKB, ERBB4, MMRN1, MYO3A, GPRASP1, PSMC4, DES, MSH2, POLQ, SYNPO2, SPATA13, PODN, PLCL1, KRAS, ABCB1, SNRNP200, TNS1, CACNA1C, HSPG2, ARHGAP6, MCM7, LRRC4B, HSPA5, NFASC, HJURP, F5, DKC1, ASPM, NCAM1, TTK, BMPER, IGF1R, PSMC2, LIFR, GALNT13, SYNM, MYOM1, SPAG5, KL, CDCA2, NEFM, PPP1R12B, DLGAP5, COL4A5, DCHS1, RPS6KA6, NAP1L3, TRPM2, C7, SCN7A, LTBP4, RAD54L, FMN2, EIF3A, ITGA8, BNC2, STAB2, ABCG2, DMD, SLC24A3, ZNF676, DDX10, PLK1, NAALAD2, COL4A6, CACNA2D1, RPL10, AOX1, IQGAP3, EGFR, PTCH1, MKI67, CACNA1G, FBN1, WAS, EBF1, RPL5, ROCK1, KLHL4, PSMD12, LMOD1, RYR3, MCM4, RGS22, CDH13, CEP55, SMARCA2, ABCA6, MSH6, AURKA, KIF4A, TRHDE, PDGFRB, CDC7, PABPC5, NAT10, MYOCD, ERCC6L, ZFPM2, PPFIA2, ARHGAP20, HYOU1, MYH11, PEG3, MTUS2, APOB, NBEA, ADCY2, MASP1, KCNB1, SYK, TGFBR1, TRPC3, EPHA5, RYR2, TRPC4, FLRT2, TNNI2, NUP98, F2, MYLK, TNC, KRT8, RIC3, ZNF835, UNC5B, KIF14
Column: 12859_2022_4788_MOESM4_ESM.xls-UCEC-Dawnrank_H

Genes (200): CAD, EPHA5, ITSN1, DOCK10, MACF1, MET, ACAN, FN1, PNPLA7, PDK4, HERC2, COL5A2, RALA, TRO, MYO9A, PRKDC, MYH7B, SMG1, USP6, TTC28, ATM, ATP8B4, MYH8, OSBPL6, ATAD2B, KRT33A, RANBP2, MYO3A, ITPR1, PTEN, TRPM6, ERBB4, USP28, LRRC7, ATP2A1, MYH15, YBX2, NSD1, MYH11, KDR, PIKFYVE, TBC1D8B, KIF21B, POTEE, ABCC12, KDM6B, MCF2L2, KRAS, CYP26B1, PTPN13, COL4A6, MYO18B, MYH2, OSBPL7, TNS1, SCN2A, CFTR, FLT1, DVL2, MCF2, CTNNB1, VWF, ROS1, CTNND1, DST, SCN11A, RASA1, CENPE, KIF21A, NOTCH2, KNTC1, RYR2, SOS1, NDUFAB1, PIK3CG, PLXNA2, PDGFRA, PTPRF, CYP51A1, LRRIQ1, ACACB, LRRK2, PKD1, EYS, AKAP13, INSRR, SLC4A11, FRYL, PTPRB, EPHA3, RPAP3, ATR, SCN10A, OTOF, HTT, LRCH2, DNAH8, MTOR, PTPRZ1, RPS6KA6, PTPRT, INSR, ARHGAP21, RGPD3, NF1, AKAP6, TPR, LCT, ABCA4, EEF2, RYR1, STARD9, GNPTAB, MYO16, JAK1, MYO18A, FGFR2, MYH1, SLIT3, VPS13A, ABCB4, LRP2, MYO5A, TP53, MYH13, MYO5C, MYH10, GUCY2F, KIF14, SLIT1, ESRRA, TRIO, MXRA5, ROBO1, HYDIN, ASH1L, FLNA, UBR5, CREBBP, EFCAB6, CFH, MYO15A, FKBP4, ARHGAP35, GRM7, KIF1A, ATP10A, NOTCH1, PIK3CA, CX3CL1, DHX9, SMARCA1, PIK3C2A, ATP10D, TRRAP, EPHB1, SYNJ1, ATP11C, ARF5, ARID1A, FLNC, ATP10B, GCC2, DICER1, KIF13B, ARAP2, USH1C, EP300, DMXL1, DDX60, POLR2B, ATP7A, KIT, CR1, LOXHD1, DOCK11, KALRN, MAP3K1, CACNA1A, NUP205, MYH7, IFRD1, HERC1, ABCC1, MYO10, ABCB5, ARFGEF2, HOXA11, CDC42BPB, ABCC2, MAP3K15, TENM1, FLNB, ABCB1, NHS, KIF20B, DYRK1A, PTPRN2, PCNT, CHL1
Column: 12859_2022_4788_MOESM4_ESM.xls-UCEC-Subdyquency_S

Genes (200): DLL1, RALGDS, F8, FBLN2, SIRT1, SMC1A, CHD3, CAPN5, SF3B3, SEC24B, HSPH1, ARFGEF2, IGSF1, MASP1, SMG1, RBBP6, PI4KA, DMAP1, ROCK1, FBXW7, ARNT, PIK3C2A, KRAS, SPEF2, NAV2, MYH6, FGA, FBN2, MPO, CSE1L, CHD2, APLP1, JUP, SMARCA4, PGR, VAV1, PCF11, XRCC6, ILK, LEF1, EEF2, TRIO, TSC1, DDX3X, SRRM2, ARID4A, CTNNA1, AXIN2, COL4A2, EFR3A, TNXB, COL6A3, DOCK1, HIF1A, HSPA8, NUP98, RANBP2, DHX9, GSPT2, MET, MSH6, FBN1, SETD2, SMC3, MYO5A, RNF213, MYO9A, XRCC5, NOTCH1, POLA1, LRP6, COL4A6, CTR9, CNOT1, SMARCC2, DCC, DSPP, TIAM1, MYH7, CHD4, EYA1, COPB1, PAPPA, SNRNP200, POLR2A, TRRAP, GIGYF2, STAG2, IQGAP3, LAMA3, RPL22, IGF1, ABR, FOXO3, SLC4A3, LRP2, HSPG2, POLE, PTEN, NUP153, APC, SMC1B, IPO9, SIN3A, IQGAP1, KAT6A, PABPC1, BDP1, NCOR2, ATP2B1, NOTCH2, SMARCA2, EIF3A, CDC7, MAP2, ANK2, UPF2, HNRNPR, PIK3CA, DHX38, THBS2, ITGA5, COL4A4, MTOR, KALRN, CDH1, ACTN4, DLG1, IGF2R, ACTN1, SUPT6H, EPAS1, XRN1, CAD, FLNC, TP53, KIF5B, RPL5, LARP1, PRKDC, RB1, PLCG2, CTNNB1, PRRC2A, STAG1, TRPS1, WDR33, VCAN, COL3A1, COL1A2, KCNT2, SRCAP, ERBB4, ARID5B, COL4A5, MYO6, AKT3, EPB41L3, MSH2, PABPC3, ANK3, SF3A1, ERBB3, MCC, TLE1, COL1A1, ESCO1, ROBO2, IGF1R, EIF4G1, DNAJC13, TCF7L2, JAG1, PHEX, TGFBR1, AXIN1, CTNNA2, RRP12, OCRL, TLN2, ATP2B3, PRPF6, PRPF8, EIF4G3, INSR, COL5A2, ZMYND8, SF3B1, PLD1, SORCS1, VWF, HSP90AB1, NES, ATP2B2, COPA, POLR2B, MCM4, L1CAM, POLR3B, COL4A1
Column: 12859_2022_4788_MOESM4_ESM.xls-UCEC-Subdyquency_H

Genes (200): TNS1, ABL2, OAS3, RPUSD1, HSPA5, DVL2, BAIAP2L1, EPHA2, GAK, INS, ATM, TYK2, RPAP3, ITK, EPHB4, LRRC23, GAPDH, CAD, IRAK3, ERBB2, EPHB2, PDK4, UBC, FYN, NDUFAB1, JAK3, INSRR, KDR, VCP, FKBP4, NSD1, ACACB, PPP2CA, GFM1, FLT3, RDX, GART, HSPB6, USH2A, ALB, FGFR1, ROR1, DNM1, FURIN, ELAVL1, EPHA10, F2, CDH1, HSPA8, TIE1, EPHA7, FOS, HRAS, MET, PIK3CG, EPHA1, EPHA3, LYN, APP, ZFAND4, TP53, AKT1, WWOX, FUCA2, EPHB3, PRKDC, TMX3, UBL4B, SPNS1, TSPO, EPHA5, PPP3CA, UBB, NFKB1, PCNA, PBK, ARF5, CFTR, PDGFRA, HSPA4, IFRD1, MSN, ERN1, PRDM10, HSPH1, TSR3, EPHB1, PLEK, BMX, HS3ST1, RET, TJP1, EPHA6, POTEE, PIKFYVE, HSD17B6, JUN, RHO, SKAP2, P4HB, TRAPPC6A, PTK7, DNM1L, RANBP2, GNAS, ERN2, ISG15, OASL, RHOA, MTOR, RALA, LRP2, PDILT, MYO6, ERBB4, BAG3, LRRK2, MUSK, EGR1, TYRO3, FLT4, USH1C, NOTCH1, EPHA4, TEK, JAK2, OAS2, SLC7A2, NSF, ESR1, ESR2, TRIB1, GLI3, OPA1, ESRRA, DNAJC10, CYP26B1, PDIA3, DLG1, HSPA9, CDC42BPB, UBL4A, DNAH8, UBD, CTNNB1, RAC1, EPS8, MOS, INSR, HSP90AA1, HSPA1A, KIT, LCK, EPHA8, PIK3CA, NDUFAF7, IRAK2, RAB11A, IGF1R, HSPA6, YES1, PASK, CTCF, MAPK14, CX3CL1, NOS3, SLC2A4, USP28, PRKAA2, HOXA11, DNM2, OAS1, FGFR2, GSK3B, RIPK4, FGF2, PDGFRB, PDIA6, PTEN, CACNG3, FLT1, MYO3A, DNAJC6, CREB1, CD8A, PRSS21, MGAM, OSBPL7, M6PR, EGFR, STK11, HSP90AB1, ZAP70, YBX2, CYP51A1, JAK1, AR, HSPA2, SEMA3F, FGFRL1
Column: 12859_2022_4788_MOESM4_ESM.xls-UCEC-MinNetRank_S

Genes (200): RPL18A, RPS20, NUP98, NIFK, MLH3, NOC2L, MCM2, PSMC1, MSH2, RPL18, UNC5B, GRB2, PMS1, RPL36, XPA, RPL23, HSPA2, RPS15A, HSPA1B, RPS5, UTP14A, PMS2, RPSA, PIK3CA, PUM3, RPL12, RBM28, DHX37, PABPC1, SUPT5H, AKT2, KPNB1, RPL4, SMARCA4, MSH3, RPL35A, RPS3, PSMC4, GAPDH, NOP58, PSMD2, GTF3C3, ATM, NOP2, KRR1, MSH4, ASF1B, PRPF19, CDC20, RPS2, PSMC2, HSP90AA1, ATP6V1B2, PSMB3, IMPDH1, WDR3, WASL, RPS4X, RPA1, BRIX1, PSMD8, RPL17, TP53, MLH1, MRTO4, PES1, PSMA4, RPS13, CHEK1, EIF4G1, DDX18, BOP1, NOC3L, RPL13A, RPS3A, RPL24, RPL8, PCNA, GNL3, ACVR2A, DNAJB1, POLR2E, PRPF8, CDC45, KRAS, SSRP1, BRCA1, XPO1, EIF3A, SNRNP200, AKT3, EEF2, RPS24, RAC1, RAD51, DDX10, WAS, BYSL, BRAF, PIK3R1, DDX56, CPSF3, NOP56, PPAN, EEF1A1, RPL29, RPS7, MPHOSPH10, POLE, RPL23A, PTEN, HSPA5, RPL9, RPF2, RAN, ALYREF, RPL7A, PSMC5, FBL, GTPBP4, FOXO3, RPLP0, SF3B3, RPS11, RPS6, POLR1B, FTSJ3, HIF1A, POLR2B, DDX27, IGF1R, PCF11, HSP90AB1, COQ7, NR1H2, CBLB, RAD21, SUPT16H, RPS8, RB1, TAF1, RPL7, CDK1, TRIT1, XRN1, RPL5, INSR, NAT10, POLR2A, CYCS, ELK1, PABPC3, NUP153, TBL3, DHX15, IGF2R, DMBT1, CASK, HSPA8, RPL11, COL4A5, AKT1, SF3A1, DKC1, PSMD12, TGFBR1, PRPF6, POLR2C, CCNB2, TBP, SNRNP70, NR1I2, SF3B1, CDC7, SMARCA2, PLK1, APBA2, MSH6, IPO4, EIF4A1, MSH5, PRMT1, CDK2, EGFR, FEN1, POLA1, HYOU1, RPS15, RAF1, DDX24, MCM3, YWHAB, WDR46, PSMC6, RFX1, RAD23B, SMAD4, NOL10, SNRPD3, SMC1A
Column: 12859_2022_4788_MOESM4_ESM.xls-UCEC-MinNetRank_H

Genes (200): RNF31, SPTAN1, TAF1, FN1, MDN1, FAM135B, BRWD1, BIRC6, ATR, ROBO1, NCKAP1L, ATF6, FAT3, ZFHX3, MYO3A, ARID5B, HMCN1, FAT1, DNER, DCAF6, OBSCN, INPPL1, RB1, LRP6, ARID1A, DLG2, ADGRV1, ZC3H13, GIGYF2, PIKFYVE, TRO, PPFIA2, VCAN, MYH2, NEBL, CTNNB1, MTM1, NCAM2, MUC17, NEB, DNAH11, RYR1, FBXW7, ADGRG4, DNAH5, ZFHX4, ATRN, AP3B1, DYNC2H1, FBN2, SYCP1, RYR3, DNAH17, VPS13A, HERC1, CHD3, CDH10, EIF4G3, ARHGEF12, BRWD3, SMG1, VPS13B, DMD, PIK3R1, TG, SI, NRXN1, DNAH8, DCDC1, CHD5, BTAF1, ANK3, EYS, LAMB2, FLG, FAT2, PTPN13, PCDH15, ABCA13, USH2A, HERC2, SPINK5, SGK1, REV3L, NAA25, ASH1L, ASPM, CYLC1, NRK, MORC4, UBR4, SATB1, DNAH10, DST, RASA1, COL19A1, MED12, EP300, AKAP6, DNAH2, MGA, CACNA1F, EPHA5, CSMD2, CTCF, KRAS, SPTA1, LRP2, APC, UBR5, ATF7IP, CASP8, ZMYM2, ABCA8, PPP1R3A, DNAH9, LAMA2, SASH1, GNPTAB, MYOM1, ARHGEF6, MUC16, CEP290, AKAP9, KIAA1217, FBN1, FLNA, CNTNAP5, COL5A1, CLASP1, UTRN, APOB, CACNA1E, SIN3A, ATM, USP24, DOCK2, ACACA, RBM27, ERBB3, STAG2, SPOP, NBEA, FAM9A, CHD4, RYR2, INPP4A, COL11A1, ABCB1, BLTP3B, TPR, FAT4, CUX1, SMARCA1, RNF43, BAZ2B, COL22A1, PRKDC, ATP11C, PPIG, MED13L, FOXA2, PLCE1, CTNND1, ALPK2, SYNE1, MACF1, FILIP1, LRCH2, RBBP6, PTEN, ANKRD50, DSP, TNRC6B, MYCBP2, NAV3, PPP2R1A, DCC, PLXNC1, TP53, CUL9, ABCA12, CSMD3, MKI67, BCOR, MAP3K1, MUC5B, USP9X, PIK3CA, GALNT13, TNIK, GOLGB1, CCND1, KIF20B, NAA15, FGFR2, DNAH7, WDFY3, MSH6, TTN
Column: 12859_2022_4788_MOESM4_ESM.xls-UCEC-MutsigCV

Genes (200): CUL3, GAPDH, TOP1, RPGRIP1L, SENP5, PPIG, TRAF2, PPP1CA, TUT4, THADA, CDC5L, CLTC, RBM26, SMARCC1, CALM3, NAALADL2, KLHL28, CTNNB1, PRKDC, PTEN, ZNF827, RUVBL2, MAPK1, LRIG3, SMC1A, ABR, EP300, ZMYM4, RBBP4, CRYBG1, HERC1, BLTP1, LUC7L2, KLHL27, TAF1, YWHAQ, H2AX, MCAT, ZNF532, CBL, VHL, RTEL1, POLR2B, DYNC2H1, FAM120B, CTNND1, TRRAP, G3BP2, SF3B1, DHX9, DICER1, MATR3, HBS1L, HUWE1, CTCF, CAPRIN1, TASOR2, ARID1B, SLC30A9, NUCKS1, HYDIN, LCLAT1, STAG2, N4BP2, PRPF40A, DNAJC13, ZC3H13, YWHAG, PRRC2C, OBI1, ERICH3, GSK3B, CSNK2A1, ABL1, SMAD2, TSLIG3B, ARID1A, PDPR, MARF1, CABP4, SUMO1, SYMPK, DCBLD2, CSNK2B, DDX5, RBMX, KIF20B, NCOA2, DDX18, MBD5, SON, U2SURP, PIK3R1, CCDC110, G3BP1, ICE2, SRSF1, XRN2, APC, SNRNP200, SEC24B, PDCL3, SUMO2, PIN1, STUB1, NUP160, SRRM1, PSME1, THRAP3, TUBB4B, SRC, PHTF2, SAMD4B, EEF1D, RALGAPB, SYNCRIP, CDK17, YLPM1, NUP98, MPHOSPH10, HNRNPH1, ESR1, ELAVL1, VPS54, DYNC1I2, TRAF6, MRPS11, RPS27A, PRP4K, CNNM4, DYNC2LI1, ATF2, SIRT1, HNRNPR, SP1, PXDNL, SIRT7, MDN1, HNRNPC, NEDD8, EME1, THOC2, UBXN7, MACF1, MAPK8, ZFR, WDR36, PAIP1, SFPQ, ARMC5, CUL5, DHX15, TNRC6B, ANK3, MYCBP2, KCTD20, TRAP1, CSDE1, CENPL, TPR, CAND1, SRPK1, RAB3GAP2, ACTB, PPP2R1A, HDAC2, COPS6, SMAD3, BCLAF1, SKIC3, ANKRD17, UBA52, CDCA7L, AKAP9, SNRNP70, CUL4A, CREB1, DCUN1D1, TMEM97, CUL2, CPSF6, DDX3X, ADNP, FIGNL1, YWHAZ, NUCLEOLIN, FGD1, TGFBR1, ZFYVE16, KCTD18, AKAP11, NONO, SMAD4, RYK, PHF6, RPP25L, GPAT3, VIRMA, LMTK2, DEPDC1
Column: 12859_2022_4788_MOESM4_ESM.xls-UCEC-Gravity

Genes (30): MTOR, GLI3, DMD, FGFR2, KMT2D, LRRK2, POTEE, TTN, PRDM10, PIK3CA, ATM, RANBP2, PTEN, ALB, DNAH8, TRRAP, ANK3, CTCF, CTNNB1, TAF1, KRAS, ASH1L, OBSCN, PRKDC, NOTCH1, CAD, EP300, ARID1A, TP53, NSD1
Column: 12859_2022_Article_4788.nxml--Genes
Caption: We took top **3**  Cociter mining analysis of top 30 UCEC candidate driver genes identified by DriverRWH (STRINGv10)EndometrialPTENTP53PIK3CACTNNB1KRASDNAH8LRRK2OBSCNPRDM10RANBP2NOTCH1TAF1ARID1AANK3ATMALBEP300DMDMTORPRKDCCTCFTTNFGFR2CADNSD1ASH1LTRRAPPOTEEGLI3KMT2D

Paper: PMC9281118 (part 3 of 3)
